Paper: PMC10660488
Source: Rummagene, which extracts columns of genes from supplementary tables. Genes are given as human symbols even where the study used another organism, and not in the table's order.

Column: 12672_2023_828_MOESM22_ESM.xlsx-SheetName-Unnamed_1; 12672_2023_828_MOESM15_ESM.xlsx-SheetName-Unnamed_1; 12672_2023_828_MOESM13_ESM.xlsx-SheetName-Unnamed_1; 12672_2023_828_MOESM28_ESM.xlsx-SheetName-Table_S23_The_detailed_information_about_the_correlation_between_gene_expression_and_CTRP_drug_sensitivity_in_pan-cancer; 12672_2023_828_MOESM26_ESM.xlsx-SheetName-Unnamed_1; and 6 more
Caption: Supplementary file22 (XLSX 40 KB)
Genes (19): MMP13 LCP1 MMP3 ITGA2 FGF2 SERPINE1 ICAM3 TNF MMP1 SPP1 TIMP2 MMP9 MMP10 PECAM1 TNFRSF11B MMP12 MMP14 ICAM1 MMP2

Column: 12672_2023_828_MOESM20_ESM.xlsx-SheetName-Unnamed_1; 12672_2023_828_MOESM19_ESM.xlsx-SheetName-Unnamed_1; 12672_2023_828_MOESM27_ESM.xlsx-SheetName-Table_S22_The_detailed_information_about_the_correlation_between_gene_expression_and_GDSC_drug_sensitivity_in_pan-cancer; 12672_2023_828_MOESM18_ESM.xlsx-SheetName-Unnamed_1; 12672_2023_828_MOESM11_ESM.xlsx-SheetName-Unnamed_1; and 2 more
Caption: Supplementary file20 (XLSX 82 KB)
Genes (18): MMP9 MMP3 TNFRSF11B TIMP2 ITGA2 LCP1 MMP13 SPP1 SERPINE1 ICAM1 FGF2 TNF MMP14 MMP2 MMP1 ICAM3 MMP12 MMP10

Column: 12672_2023_828_MOESM25_ESM.xlsx-SheetName-Unnamed_1
Caption: Supplementary file25 (XLSX 50 KB)
Genes (17): TNFRSF11B TNF SPP1 MMP14 MMP10 ITGA2 MMP3 ICAM1 ICAM3 TIMP2 SERPINE1 MMP2 FGF2 MMP1 MMP9 LCP1 MMP13

Column: 12672_2023_828_MOESM8_ESM.docx-0-SCUBE1
Caption: Supplementary file8 (DOCX 21 KB)
Genes (40): SULF2 CAPNS2 ITGA5 FGA ICAM3 FBN1 MMP10 ICAM2 ADAMTS3 SERPINF2 COL4A5 BMP1 ITGA6 WT1 HAS3 FLRT2 ITGB4 CTSL DMP1 MMP7 COL4A3 PXDN ITGAD COL9A3 MMP13 COL4A6 NCAN FGG KLK7 ITGA1 RGCC ECM2 SULF1 FBN2 FGB HAPLN2 MFAP5 CDH1 ADAMTS5 ICAM1

Column: 12672_2023_828_MOESM8_ESM.docx-0-ITGA4
Caption: Supplementary file8 (DOCX 21 KB)
Genes (39): ITGA8 DPT IBSP MELTF TTR KLKB1 TCF15 ITGB2 CRISPLD2 CD44 CFLAR HSD17B12 HAS2 SERPINH1 LOX BGN MMP19 COL8A1 SPOCK2 ADAM10 GAS6 FOXC1 JAM2 MYH11 COL16A1 B4GALT1 SCUBE3 LCP1 PTK2 MMP1 PDGFB VIPAS39 VCAN CD47 ABI3BP APP NOX1 COL1A2 DSPP

Column: 12672_2023_828_MOESM8_ESM.docx-0-CST3
Caption: Supplementary file8 (DOCX 21 KB)
Genes (40): NOTCH1 ITGB8 EXOC8 ITGB7 SOX9 POMT1 ADAMTS14 ITGA3 HTRA1 PDGFRA MMP16 EGFLAM ETS1 COL10A1 ITGA7 FURIN CHADL MMP15 AGT TIMP2 SCX PDPN WNT3A ADAMTSL4 CAPNS1 LAMC1 ADAMTSL2 CSGALNACT1 TIMP1 TMPRSS6 TGFBI POSTN MYF5 SERPINB5 TNFRSF11B TNC ITGAV CCN1 TLL2 LOXL3

Column: 12672_2023_828_MOESM8_ESM.docx-0-LOXL1
Caption: Supplementary file8 (DOCX 21 KB)
Genes (40): CMA1 DDR1 CARMIL2 FGF2 SPINT2 COL18A1 DDR2 COL5A2 ICAM5 ENG CLASP2 MMP8 LAMA4 FLOT1 MMP20 COMP SERPINE1 LAMA5 CCN2 TLL1 CAPN1 ADAM19 ADAMTS20 CTSV NID2 CAPN2 PDGFA ANTXR1 MATN3 ATXN1L SERAC1 RIC8A MPV17 FMOD VTN COL8A2 ANXA2 RECK SPINK5 ITGA10

Column: 12672_2023_828_MOESM8_ESM.docx-0-KAZALD1
Caption: Supplementary file8 (DOCX 21 KB)
Genes (40): JAM3 LAMC2 EGFL6 MFAP4 DAG1 FOXF1 WASHC1 TGFBR1 ELF3 MYO1E COL14A1 MMP9 MADCAM1 NID1 TNF MMP2 HAPLN1 RAMP2 ITGB3 NPNT TNR LAMA1 MMP3 COL4A2 PHLDB1 LUM BSG ERO1B COL9A2 ADAM15 ADAM8 TGFB1 GPM6B AGRN FOXF2 SH3PXD2B VIT ITGA2B COL11A2 COL27A1

Column: 12672_2023_828_MOESM8_ESM.docx-0-VWA1
Caption: Supplementary file8 (DOCX 21 KB)
Genes (40): MATN4 KDR SPP1 IHH ADAMTS2 GFOD2 ITGAL LRP1 ERO1A NR2E1 ATP7A ITGB1 FBLN5 ELN FGFR4 KLK2 SFRP2 SMAD3 ADAM12 MMP14 OPTC TNXB PRSS1 P4HA1 COL5A3 SMOC2 PLG NOXO1 SPINT1 CREB3L1 COL19A1 ITGAX VPS33B NDNF ADAMTS4 THSD4 ICAM4 COL7A1 CTSS DNAJB6

Column: 12672_2023_828_MOESM8_ESM.docx-0-PHLDB2
Caption: Supplementary file8 (DOCX 21 KB)
Genes (40): KIF9 HPSE2 ITGB5 APBB2 A2M F11R FOXC2 MMP12 TPSAB1 ITGA9 VWF NPHP3 ITGB6 COL12A1 LAMB2 MPZL3 NF1 TGFB2 CTSK ERCC2 MATN1 FBLN1 COL4A4 CTSG HPN ITGAE CLASP1 ELANE C6orf15 COL13A1 COL9A1 LAMB3 ITGAM LOXL2 NFKB2 MFAP2 ACAN PECAM1 SH3PXD2A HAS1

Column: 12672_2023_828_MOESM8_ESM.docx-0-ITGA2
Caption: Supplementary file8 (DOCX 21 KB)
Genes (39): LAMB1 ITGA11 FN1 FERMT1 FAP BCAN OLFML2A NPHS1 SPARC BCL3 MMP11 HSPG2 COL1A1 LAMA3 CTRB2 CCDC80 COL3A1 CTRB1 PLOD3 VCAM1 LAMA2 CYP1B1 COL11A1 COL6A1 ABL1 DCN DPP4 THBS1 GREM1 COL5A1 PRDX4 PRSS2 CPB2 COL6A2 COL4A1 FSCN1 COL6A3 LAMC3 COL2A1
